Paper: PMC10993617
Gene lists read by software from the paper's tables and supplementary files (Rummagene). Names were converted to human gene symbols, whatever the organism studied; row order is not kept.

Column: 12958_2024_Article_1205.nxml--Unnamed_0
Genes (5): HOXA10, GAPDH, LIF, LHCGR, ITGB3
